Paper: PMC3380579
Source: Rummagene, which extracts columns of genes from supplementary tables. Genes are given as human symbols even where the study used another organism, and not in the table's order.

Column: oncotarget-03-450.nxml--Gene
Caption: the HRM analysis to assess the conversion status of non-CpG cytosines between the primers [**1**]  Primer sequences, annealing temperatures, and amplicon information for the SMART-MSP assaysAPCBRCA1CDH1CDKN2ADAPK1GSTP1HIC1RARBRASSF1ATWIST1COL2A1
Genes (11): APC BRCA1 CDH1 CDKN2A COL2A1 DAPK1 GSTP1 HIC1 RARB RASSF1 TWIST1
